Paper: PMC4288625
Gene lists read by software from the paper's tables and supplementary files (Rummagene). Names were converted to human gene symbols, whatever the organism studied; row order is not kept.

Column: 12864_2014_6786_MOESM5_ESM.xls-Sheet1-Gene_Symbol
Caption: from IPF subjects (familial and sporadic) and 9 samples from normal subjects (Additional file **5**)  Additional file 5: The gene list. This file includes gene names; average expression values across all the IPF samples and normals; log-fold change in expression value between the IPF samples and normals; and the FDR-adjusted p-values for Student’s t-test comparing the IPF samples to the normal controls. (XLS 46 KB)
Genes (56): BRWD1 SVIL TAS2R14 RPS2 GRN HIP1R FCMR BACH2 MMP9 MAP4K4 VDR RASGRP3 ASGR2 FKBP9 CD79B FARS2 OSBPL3 GOLGA8A TXK U2AF1L4 TTN HEMK2 WBP4 FCRL2 NIBAN3 NOSIP MS4A1 ZBTB20 TAS2R45 TMIGD2 TAS2R31 DMAC1 UGGT1 WIPI1 F5 BTLA SLCO3A1 SPIB TAS2R43 TMEM97 TCF4 RPS5 VIM ACADSB SULF2 GOLGA8F GCHFR TSPAN2 CPLANE1 MYCBP2 MOB3B ANK3 PYGL FCRL1 CIRSR CNTNAP2
